Gene lists read by software from the paper's tables and supplementary files (Rummagene). Names were converted to human gene symbols, whatever the organism studied; row order is not kept.

Genes (6): ACAN, COL1A1, COL2A1, GAPDH, RUNX2, SOX9
Column: CPR-57-e13542-s001.docx-0-Gene

Paper: PMC10849789
